Paper: PMC11709217
Source: Rummagene, which extracts columns of genes from supplementary tables. Genes are given as human symbols even where the study used another organism, and not in the table's order.

Column: medi-104-e41216.nxml-Table_2-Gene_symbol
Genes (6): CTSD GADD45A GAPDH MAPK14 MMP9 VIM
